Paper: PMC5637232
Source: Rummagene, which extracts columns of genes from supplementary tables. Genes are given as human symbols even where the study used another organism, and not in the table's order.

Column: tpj201628x3.docx-0-Gen
Caption: Click here for additional data file
Genes (16): TLR2, OGFR, TLR9, OPRK1, TLR10, TICAM1, TICAM2, TLR7, TLR5, SIGMAR1, OGFRL1, TLR6, OPRD1, OPRL1, OPRM1, TLR3
